Paper: PMC6476921 (part 2 of 3)
Source: Rummagene, which extracts columns of genes from supplementary tables. Genes are given as human symbols even where the study used another organism, and not in the table's order.

Column: Data_Sheet_1.xlsx-Cytoplasmic-enriched_proteomics-Unnamed_0
Caption: lysates, and nuclear and cytoplasmic fractions from VICs cultured in NM, OM, or PM (**Supplemental Data File 1**)  Click here for additional data file
Genes (2051): AAK1, AAMDC, AARS1, ABCC1, ABCC3, ABCD1, ABCD3, ABCE1, ABCF1, ABCF2, ABHD14B, ABLIM1, ABR, ACAA1, ACAA2, ACACA, ACAD9, ACADS, ACADVL, ACAP2, ACAT1, ACAT2, ACBD3, ACIN1, ACLY, ACO1, ACO2, ACOT2, ACOT7, ACOT9, ACP1, ACP2, ACSL3, ACSS2, ACTA2, ACTB, ACTBL2, ACTL6A, ACTN1, ACTN4, ACTR1A, ACTR3, ADAM10, ADAM9, ADAR, ADD1, ADD3, ADH1B, ADH5, ADIRF, ADK, ADPRS, ADRA2A, ADRM1, ADSS2, AFAP1, AGFG1, AGL, AGO2, AGPS, AHCY, AHCYL1, AHNAK, AHNAK2, AHR, AHSA1, AHSG, AIFM1, AIMP1, AIP, AK1, AK2, AK3, AK4, AKAP12, AKR1A1, AKR1B1, AKR1C2, AKR1C3, AKR7A2, ALAD, ALB, ALCAM, ALDH16A1, ALDH18A1, ALDH1A1, ALDH1A3, ALDH1B1, ALDH1L1, ALDH1L2, ALDH2, ALDH3A1, ALDH3A2, ALDH4A1, ALDH6A1, ALDH7A1, ALDH9A1, ALDOA, ALDOC, ALG5, ALPL, ALYREF, AMPD2, ANK3, ANKFY1, ANKRD44, ANO6, ANP32A, ANP32B, ANP32E, ANPEP, ANTXR1, ANXA1, ANXA11, ANXA2, ANXA3, ANXA4, ANXA5, ANXA6, ANXA7, AP1M1, AP2A1, AP2A2, AP2B1, AP2M1, AP3B1, AP3D1, AP3S1, APEH, APEX1, API5, APMAP, APOL2, APOOL, APP, APPL1, APPL2, APRT, ARCN1, ARF3, ARF4, ARF5, ARFGAP1, ARFGAP2, ARFGAP3, ARFIP1, ARHGAP1, ARHGAP17, ARHGAP18, ARHGDIA, ARHGEF17, ARHGEF2, ARHGEF7, ARL3, ARL6IP5, ARL8A, ARMCX2, ARMCX3, ARPC1B, ARPC2, ARPC3, ARPC4, ARPC5L, ARSA, ARSB, ASAH1, ASCC3, ASNS, ASPH, ASPSCR1, ASS1, ATAD3A, ATG3, ATIC, ATM, ATOX1, ATP13A1, ATP1A1, ATP1B1, ATP1B3, ATP2A2, ATP2B4, ATP2C1, ATP5F1A, ATP5F1B, ATP5F1C, ATP5F1D, ATP5ME, ATP5PB, ATP5PD, ATP5PF, ATP5PO, ATP6V0A1, ATP6V0D1, ATP6V1A, ATP6V1B2, ATP6V1G1, ATXN10, ATXN2, ATXN2L, B2M, BABAM1, BAD, BAG2, BAG3, BANF1, BASP1, BAX, BAZ1B, BCAM, BCAP29, BCAP31, BCAR1, BCAS2, BCL2L2, BCL9L, BCLAF1, BDH2, BGN, BICC1, BID, BKGD, BLVRA, BLVRB, BPGM, BPNT1, BSG, BST1, BUB3, BZW1, C1orf198, CACNA2D1, CACYBP, CAD, CALB2, CALD1, CALM2, CALR, CALU, CAMK2D, CAND1, CANX, CAP1, CAP2, CAPG, CAPN1, CAPN2, CAPNS1, CAPRIN1, CAPS, CAPZA1, CAPZA2, CAPZB, CARMIL1, CARS1, CASP3, CAST, CAT, CAV1, CAVIN1, CAVIN2, CAVIN3, CBR1, CBR3, CBX1, CBX3, CBX5, CCAR1, CCAR2, CCDC102A, CCDC124, CCDC22, CCDC47, CCDC50, CCDC6, CCDC80, CCDC86, CCN1, CCN2, CCNYL1, CCS, CCT2, CCT3, CCT4, CCT5, CCT6A, CCT7, CCT8, CD14, CD2BP2, CD44, CD47, CD59, CD9, CD99, CDC37, CDC42, CDC42BPA, CDC42BPB, CDC42EP1, CDC42EP4, CDC5L, CDH11, CDH13, CDK11B, CDK5, CDK5RAP3, CDK6, CDV3, CEMIP, CEP170, CERCAM, CES1, CFH, CFL1, CGGBP1, CGNL1, CGREF1, CHCHD3, CHD4, CHID1, CHMP4B, CHMP5, CHORDC1, CIRBP, CISD1, CKAP4, CKAP5, CKB, CLCC1, CLIC1, CLIC4, CLINT1, CLIP1, CLPTM1, CLTA, CLTB, CLTC, CLU, CMBL, CMPK1, CNBP, CNDP2, CNN1, CNN2, CNN3, CNOT1, CNOT12, CNP, COA3, COL12A1, COL14A1, COL16A1, COL1A1, COL1A2, COL3A1, COL4A1, COL4A2, COL5A1, COL5A2, COL6A1, COL6A2, COL6A3, COMT, COPA, COPB1, COPB2, COPE, COPG1, COPS2, COPS3, COPS4, COPS6, COPS8, COPZ1, COPZ2, CORO1B, CORO1C, COTL1, COX4I1, COX5A, COX5B, COX6C, COX7A2, CPNE1, CPNE3, CPOX, CPQ, CPSF1, CPSF2, CPSF6, CPSF7, CPT1A, CRAT, CREBBP, CRELD1, CRIP2, CRK, CRKL, CRLF1, CRTAP, CRYAB, CRYZ, CS, CSDE1, CSE1L, CSNK2A1, CSRP1, CSRP2, CSTB, CTNNA1, CTNNB1, CTNNBL1, CTNND1, CTPS1, CTSA, CTSB, CTSD, CTSZ, CTTN, CUL2, CUL3, CUL4B, CUX1, CYB5A, CYB5R3, CYBRD1, CYCS, CYFIP1, CYP1B1, CYP51A1, CYTH3, CZIB, DAAM1, DAB2, DAPK1, DAPK3, DARS1, DAZAP1, DBI, DBN1, DCD, DCTN1, DCTN2, DCTN4, DCTN5, DDAH1, DDAH2, DDB1, DDI2, DDOST, DDR2, DDRGK1, DDT, DDX1, DDX17, DDX19B, DDX21, DDX23, DDX39B, DDX3X, DDX42, DDX46, DDX5, DDX6, DECR1, DEK, DENR, DEPTOR, DFFA, DGKA, DHCR24, DHCR7, DHRS7, DHX15, DHX30, DHX9, DIABLO, DIDO1, DIS3, DKC1, DLAT, DLD, DLG1, DLST, DNAJA1, DNAJB1, DNAJB11, DNAJB2, DNAJB4, DNAJC1, DNAJC10, DNAJC13, DNAJC3, DNAJC8, DNAJC9, DNASE2, DNM1L, DNM2, DNMBP, DNPEP, DOCK5, DOCK7, DPP3, DPP4, DPP7, DPP9, DPYSL2, DPYSL3, DRG1, DSTN, DTD1, DTX3L, DYNC1H1, DYNC1I2, DYNC1LI1, DYNC1LI2, DYNLL1, DYNLRB1, ECE1, ECH1, ECHDC1, ECHS1, ECI1, ECPAS, EDC4, EDF1, EEA1, EEF1A1, EEF1B2, EEF1G, EEF2, EFEMP1, EFTUD2, EGFR, EHBP1, EHBP1L1, EHD1, EHD2, EHD4, EIF1AY, EIF2A, EIF2S1, EIF2S2, EIF2S3, EIF3A, EIF3B, EIF3C, EIF3D, EIF3E, EIF3F, EIF3I, EIF3J, EIF3K, EIF3L, EIF4A1, EIF4A3, EIF4B, EIF4G1, EIF4G2, EIF4H, EIF5, EIF5A, EIF5B, EIF6, ELAVL1, ELF1, ELMO2, ELOC, EMC2, EMC4, EMD, EML3, EML4, ENAH, ENDOD1, ENG, ENO1, ENO2, EOGT, EPB41L2, EPHA2, EPHX1, EPN1, EPRS1, EPS15, EPS15L1, EPS8, ERC1, ERCC6, ERH, ERLIN1, ERLIN2, ERO1A, ERP29, ERP44, ESD, ESYT1, ESYT2, ETF1, ETFA, ETFB, ETHE1, EVA1B, EWSR1, EXOC1, EXOC2, EXOC4, EXOC6B, EXOC7, EXOSC2, EZR, FABP3, FABP5, FADS2, FAHD2A, FAM114A1, FAM120A, FAM177A1, FAM234A, FAM3C, FAM50A, FAP, FARP1, FARSA, FARSB, FAS, FASN, FAU, FBL, FBLIM1, FBLN2, FBN1, FDPS, FEN1, FERMT2, FERMT3, FGD4, FGF2, FH, FHIP2A, FHL1, FHL2, FHL3, FILIP1L, FIP1L1, FKBP10, FKBP11, FKBP15, FKBP2, FKBP3, FKBP4, FKBP7, FKBP8, FKBP9, FLG2, FLII, FLNA, FLNB, FLNC, FLOT1, FMR1, FN1, FNDC3B, FSCN1, FSTL1, FTH1, FTL, FTSJ3, FUBP1, FUBP3, FUS, FXR1, FYCO1, G3BP1, G3BP2, G6PD, GAA, GAB1, GALK1, GALM, GALNT1, GALNT2, GANAB, GAP43, GAPDH, GART, GAS6, GATA6, GBA1, GBE1, GBF1, GBP1, GCLM, GCN1, GDI1, GDI2, GET3, GFAP, GFPT1, GFPT2, GFUS, GGCT, GGT5, GGT7, GIGYF2, GIPC1, GJA1, GLB1, GLG1, GLIPR2, GLOD4, GLRX, GLRX3, GLS, GLUD1, GLUL, GMFB, GMPPA, GMPPB, GMPS, GNA11, GNA13, GNAI2, GNAQ, GNAS, GNB1, GNB2, GNG12, GNL1, GNL3, GNS, GOLGA2, GOLGA3, GOLGB1, GOLIM4, GOLPH3, GOLT1B, GOPC, GORASP2, GOT1, GOT2, GPD2, GPI, GPKOW, GPN1, GPS1, GPX1, GPX8, GRB2, GRHPR, GRN, GRPEL1, GSDME, GSN, GSPT1, GSR, GSS, GSTK1, GSTM2, GSTM3, GSTO1, GSTP1, GTF2I, GUSB, GYG1, H1-0, H1-10, H1-3, H1-5, H2AC11, H2BC18, H4C1, HACD3, HADH, HADHA, HADHB, HAGH, HARS1, HBA1, HBB, HCFC1, HDGF, HDGFL2, HDGFL3, HDLBP, HEBP1, HEBP2, HECTD1, HECW2, HEXA, HEXB, HGS, HIBADH, HINT1, HK1, HLA-A, HM13, HMGA1, HMGB1, HMGB2, HMGCL, HMGCS1, HMGN2, HMGN3, HMOX2, HNRNPA0, HNRNPA1, HNRNPA2B1, HNRNPA3, HNRNPAB, HNRNPC, HNRNPD, HNRNPDL, HNRNPF, HNRNPH1, HNRNPH2, HNRNPH3, HNRNPK, HNRNPL, HNRNPLL, HNRNPM, HNRNPR, HNRNPU, HNRNPUL1, HNRNPUL2, HOOK3, HP1BP3, HPRT1, HRNR, HSD17B10, HSD17B12, HSD17B4, HSP90AA1, HSP90AB1, HSP90B1, HSPA12A, HSPA1A, HSPA2, HSPA4, HSPA5, HSPA8, HSPA9, HSPB1, HSPB6, HSPD1, HSPE1, HSPG2, HSPH1, HTATSF1, HUWE1, HYOU1, IAH1, IARS1, IARS2, ICAM1, IDE, IDH1, IDH2, IDH3A, IDUA, IER3IP1, IFI16, IGBP1, IGF2BP3, IGFBP2, IGFBP4, IGFBP5, IGFBP7, IKBIP, IKBKG, ILF2, ILF3, ILK, IMMT, IMPACT, IMPDH2, INF2, IPO5, IPO7, IPO8, IQGAP1, IRAG1, IRF2BP2, IRF2BPL, IRGQ, IST1, ISYNA1, ITGA1, ITGA11, ITGA2, ITGA3, ITGA5, ITGA7, ITGA8, ITGAV, ITGB1, ITGB5, ITGBL1, ITIH2, ITSN1, IVD, IWS1, JCAD, JCHAIN, JPT1, JUP, KANK2, KARS1, KCTD12, KGD4, KHSRP, KIF1C, KIF2A, KIF5B, KLC1, KPNA1, KPNA2, KPNB1, KRT1, KRT10, KRT14, KRT16, KRT18, KRT19, KRT2, KRT5, KRT6A, KRT7, KRT8, KRT9, KTN1, KYAT3, L3HYPDH, LACTB, LAMA5, LAMB1, LAMB2, LAMC1, LAMP1, LANCL2, LAP3, LARP4, LARP7, LARS1, LASP1, LCN1, LDB3, LDHA, LDHB, LEMD2, LEMD3, LETM1, LGALS1, LGALS3, LGALS3BP, LGMN, LIG3, LIMA1, LIMCH1, LIMS1, LIMS2, LIN7C, LMAN1, LMAN2, LMCD1, LMNA, LMNB1, LMNB2, LMOD1, LONP1, LOX, LPCAT1, LPP, LRP1, LRPAP1, LRPPRC, LRRC47, LRRC59, LRRFIP1, LRRFIP2, LSM3, LSS, LTA4H, LTBP2, LTF, LUC7L2, LUC7L3, LUZP1, LXN, LYPLA1, LZTFL1, M6PR, MACF1, MACROH2A1, MAGED2, MALT1, MAN2A1, MAN2B2, MANF, MAOA, MAOB, MAP1A, MAP1B, MAP1S, MAP2K3, MAP4, MAP4K4, MAP7D1, MAPK1, MAPK3, MAPRE1, MAPRE2, MARCKS, MARCKSL1, MAT2A, MATR3, MBOAT7, MCCC1, MCCC2, MCM3, MCTS1, MDH1, MDH2, ME1, MECP2, MEGF6, MELTF, MESD, METAP1, METAP2, MFGE8, MGARP, MGST1, MIA3, MICAL1, MICAL2, MICALL2, MID1, MINK1, MINPP1, MLEC, MOB1B, MOGS, MPC2, MPRIP, MRC2, MRE11, MRPL4, MRPS31, MSH3, MSN, MT-CO2, MTA2, MTAP, MTCH2, MTDH, MTHFD1, MTHFD1L, MTHFD2, MTPN, MTREX, MVP, MXRA7, MYBBP1A, MYCBP2, MYDGF, MYG1, MYH10, MYH11, MYH14, MYH9, MYL12A, MYL6, MYL9, MYLK, MYO18A, MYO1B, MYO1C, MYO1D, MYO1E, MYO6, MYO9B, MYOF, MYOZ2, NAA10, NACA, NADK2, NAGA, NAGK, NAGLU, NAMPT, NANS, NAP1L1, NAP1L4, NAPA, NARS1, NBN, NCEH1, NCK1, NCKAP1, NCLN, NCOA5, NDRG1, NDRG3, NDUFA5, NDUFA8, NDUFB10, NDUFB4, NDUFB8, NDUFB9, NDUFS1, NDUFS2, NDUFS3, NDUFS6, NDUFS8, NDUFV1, NDUFV2, NDUFV3, NECAP2, NEDD8-MDP1, NEK7, NEK9, NELFA, NELFE, NENF, NES, NEU1, NEXN, NFASC, NFIB, NFIC, NFIX, NFU1, NHERF1, NHERF2, NHLRC2, NHP2, NIBAN1, NIBAN2, NID2, NIPSNAP1, NIPSNAP3A, NIT2, NME1, NMT1, NNMT, NNT, NOMO3, NONO, NOP56, NOP58, NPC2, NPEPPS, NPLOC4, NPM1, NPTN, NQO1, NQO2, NRBP1, NSDHL, NSF, NSFL1C, NSUN2, NT5C2, NT5DC1, NT5E, NUCB1, NUCB2, NUCKS1, NUCLEOLIN, NUDC, NUDT21, NUDT5, NUDT9, NUFIP2, NUMA1, NUMB, NUMBL, NUP214, NUP54, NUP93, OAT, OCIAD1, OGDH, OGFR, OGT, OLA1, OPLAH, OPTN, OSBPL10, OSBPL8, OSGEP, OTUB1, OXCT1, OXR1, OXSR1, P3H1, P3H3, P4HA1, P4HA2, P4HB, PA2G4, PABPC1, PABPC4, PACS1, PACSIN2, PAFAH1B1, PAFAH1B3, PAICS, PAK2, PALLD, PALM2AKAP2, PALMD, PAPSS1, PAPSS2, PARK7, PARP1, PARP4, PARVA, PAWR, PCBP1, PCBP2, PCK2, PCMT1, PCNA, PCNP, PCOLCE, PCYOX1, PCYT1A, PDAP1, PDCD4, PDCD5, PDCD6, PDCD6IP, PDE5A, PDGFRA, PDGFRB, PDHA1, PDHB, PDIA3, PDIA4, PDIA5, PDIA6, PDK3, PDLIM1, PDLIM2, PDLIM3, PDLIM4, PDLIM5, PDLIM7, PDP1, PDS5A, PDS5B, PDXK, PEA15, PEBP1, PEDS1, PFDN2, PFDN4, PFDN6, PFKL, PFKM, PFKP, PFN1, PFN2, PGAM1, PGD, PGK1, PGLS, PGM1, PGM2, PGM3, PGM5, PGRMC1, PGRMC2, PHB1, PHB2, PHF5A, PHF6, PHGDH, PHLDB1, PHPT1, PI4KA, PICALM, PITPNB, PITRM1, PKD2, PKHD1L1, PKM, PLA2G15, PLA2G4A, PLAA, PLAT, PLBD2, PLD3, PLEC, PLEKHO2, PLIN3, PLOD1, PLOD2, PLOD3, PLP2, PLPP3, PLS3, PLSCR1, PLSCR3, PLSCR4, PLXNB2, PML, PMM2, PNKP, PNN, PNP, POFUT1, POGLUT3, POGZ, POLDIP3, POLR1C, POLR1G, POLR2A, POLR2E, PPA1, PPFIA1, PPFIBP1, PPIA, PPIB, PPIH, PPIL1, PPL, PPM1B, PPM1G, PPME1, PPP1CA, PPP1CB, PPP1R11, PPP1R12A, PPP1R12B, PPP1R12C, PPP1R13L, PPP1R14B, PPP1R18, PPP1R1B, PPP1R7, PPP2R1A, PPP2R2A, PPP2R5D, PPP3CA, PPP4R1, PPT1, PRCP, PRDX1, PRDX2, PRDX3, PRDX4, PRDX5, PRDX6, PREP, PRKAA1, PRKACA, PRKACB, PRKAR1A, PRKAR2A, PRKCA, PRKCD, PRKCSH, PRKD1, PRKDC, PRKG1, PRMT1, PRP4K, PRPF19, PRPF3, PRPF31, PRPF38B, PRPF4, PRPF40A, PRPF6, PRPF8, PRPS1, PRRC2A, PRRC2B, PRRC2C, PRRX1, PRUNE2, PSAP, PSAT1, PSIP1, PSMA1, PSMA3, PSMA4, PSMA5, PSMA6, PSMA7, PSMB1, PSMB4, PSMB5, PSMB6, PSMB7, PSMB9, PSMC1, PSMC2, PSMC3, PSMC4, PSMC5, PSMC6, PSMD1, PSMD10, PSMD11, PSMD12, PSMD13, PSMD14, PSMD2, PSMD3, PSMD4, PSMD5, PSMD6, PSMD9, PSME1, PSME2, PSMF1, PTBP1, PTCD3, PTGES3, PTGFRN, PTGIS, PTGR1, PTGS1, PTK2, PTMA, PTMS, PTP4A2, PTPA, PTPN1, PTPN11, PTPN12, PTPN23, PUF60, PUM1, PURA, PURB, PVR, PXDN, PXN, PYGB, PYGL, PYM1, QDPR, QKI, QNG1, RAB11B, RAB11FIP5, RAB12, RAB13, RAB14, RAB18, RAB1A, RAB23, RAB2A, RAB32, RAB35, RAB3GAP1, RAB5B, RAB5C, RAB7A, RAB8A, RAB8B, RABGAP1, RABGEF1, RAC1, RACK1, RAD23B, RAD50, RAI14, RALA, RALY, RAMAC, RAN, RANBP1, RANBP2, RANGAP1, RAP1B, RAPH1, RARS1, RBBP4, RBFOX2, RBM10, RBM14, RBM25, RBM3, RBM34, RBM39, RBM4, RBM5, RBM8A, RBMS2, RBMX, RBPMS, RCC1, RCN1, RCN2, RCN3, RDH11, RDX, RECK, RECQL, REEP5, RELA, RERE, REXO2, RFC1, RFC2, RFTN1, RHOA, RHOG, RIC8A, RMDN1, RNH1, RNMT, RNPEP, RO60, ROCK1, ROCK2, RPA1, RPL10, RPL10A, RPL11, RPL12, RPL13, RPL13A, RPL14, RPL15, RPL17, RPL18, RPL18A, RPL19, RPL21, RPL22, RPL23, RPL23A, RPL24, RPL27, RPL27A, RPL28, RPL29, RPL3, RPL30, RPL31, RPL32, RPL34, RPL35, RPL35A, RPL36, RPL36AL, RPL38, RPL4, RPL5, RPL6, RPL7, RPL7A, RPL8, RPL9, RPLP0, RPLP2, RPN1, RPN2, RPRD2, RPS10, RPS11, RPS12, RPS14, RPS15, RPS15A, RPS16, RPS17, RPS18, RPS19, RPS2, RPS20, RPS21, RPS23, RPS24, RPS25, RPS26, RPS27, RPS27A, RPS27L, RPS28, RPS3, RPS3A, RPS4X, RPS5, RPS6, RPS8, RPS9, RPSA2, RRAGD, RRAS, RRBP1, RRM2B, RSL1D1, RSU1, RTCB, RTN4, RTRAF, RUFY1, RUVBL1, RUVBL2, S100A10, S100A11, S100A13, S100A16, S100A4, S100A6, S100A9, SAE1, SAMHD1, SART1, SART3, SASH1, SBDS, SCAF8, SCAMP1, SCAMP3, SCARB2, SCCPDH, SCFD1, SCP2, SCPEP1, SCRN1, SCYL1, SDF4, SDHA, SDHB, SEC13, SEC16A, SEC22B, SEC23A, SEC23IP, SEC24A, SEC24C, SEC24D, SEC31A, SEC61A1, SEC61B, SEC62, SEC63, SELENBP1, SEPHS1, SERBP1, SERF2, SERPINB1, SERPINB2, SERPINB6, SERPINB9, SERPINH1, SET, SETD7, SF1, SF3A1, SF3A3, SF3B1, SF3B2, SF3B3, SFPQ, SFXN1, SFXN3, SGSH, SGTA, SH3BGRL, SH3BGRL3, SH3D19, SH3GL1, SH3GLB1, SH3KBP1, SH3PXD2B, SHC1, SKIC2, SKIC3, SKP1, SLAIN2, SLC12A4, SLC16A1, SLC1A4, SLC1A5, SLC25A1, SLC25A10, SLC25A11, SLC25A13, SLC25A3, SLC25A5, SLC25A6, SLC26A4, SLC2A1, SLC3A2, SLC44A2, SLC4A2, SLC4A7, SLC7A5, SLIRP, SLIT3, SLK, SMARCA2, SMARCA4, SMARCC2, SMARCE1, SMC1A, SMC3, SMTN, SNAP23, SNAP29, SND1, SNRNP200, SNRNP70, SNRPA1, SNRPB, SNRPC, SNRPD2, SNRPD3, SNRPF, SNTB2, SNW1, SNX1, SNX12, SNX18, SNX2, SNX3, SNX4, SNX6, SNX9, SOD2, SORBS1, SORBS2, SORBS3, SORT1, SP100, SPAG9, SPARC, SPATS2L, SPCS1, SPCS2, SPCS3, SPECC1L, SPR, SPTAN1, SPTBN1, SPTLC1, SQOR, SQSTM1, SRA1, SRI, SRM, SRP14, SRP68, SRP72, SRP9, SRPK1, SRPK2, SRPRA, SRPRB, SRR, SRRM1, SRRM2, SRRT, SRSF1, SRSF11, SRSF2, SRSF3, SRSF6, SRSF7, SRSF9, SSB, SSBP1, SSR1, SSR4, SSRP1, ST13, STAM, STARD5, STAT1, STAT2, STAT3, STAU1, STBD1, STEAP4, STIM1, STIP1, STK24, STK38L, STMN1, STOM, STOML2, STRAP, STRN3, STT3A, STT3B, STX12, STX7, STXBP1, STXBP3, SUB1, SUCLA2, SUCLG1, SUCLG2, SUGT1, SULT1A1, SUMF2, SUN1, SUPT16H, SUPT5H, SURF4, SUSD2, SVIL, SWAP70, SYNC, SYNCRIP, SYNM, SYNPO, SYNPO2, TAF15, TAGLN, TAGLN2, TALDO1, TAP1, TARDBP, TARS1, TBC1D10A, TBC1D13, TBC1D15, TBC1D2B, TBC1D5, TBC1D9B, TBCA, TBCB, TBL2, TCEAL3, TCEAL4, TCERG1, TCF25, TCIRG1, TCOF1, TCP1, TERF2IP, TES, TFAM, TFG, TFRC, TGFB1I1, TGM2, TGOLN2, THBS1, THBS2, THBS3, THOP1, THRAP3, THY1, TIAL1, TICAM2, TIGAR, TIMM13, TIMM44, TINAGL1, TJP1, TJP2, TKFC, TKT, TLN1, TLN2, TM9SF1, TM9SF3, TMA7, TMED10, TMED4, TMED9, TMEM109, TMEM165, TMEM43, TMOD3, TMPO, TMSB4X, TMT1A, TMX3, TNPO1, TNS1, TNS3, TNXB, TOLLIP, TOM1, TOMM22, TOMM70, TOP1, TOP2B, TOR1A, TOR1AIP1, TOR1AIP2, TP53BP1, TP53I11, TPD52L2, TPI1, TPM1, TPM2, TPM3, TPM4, TPP2, TPR, TPT1, TRA2A, TRA2B, TRAP1, TRAPPC3, TRIM25, TRIM28, TRIM56, TRIOBP, TRIP10, TRIP11, TRIP12, TRIP4, TRIP6, TRIR, TRMT1, TRMT112, TRPV2, TSEN15, TSG101, TSLIG3A, TSLIG3B, TSN, TSNAX, TST, TTLL12, TUBA1C, TUBA4A, TUBB, TUBB2A, TUBB4B, TUBB6, TUFM, TWF1, TXLNA, TXN, TXNDC5, TXNL1, TXNRD1, TXNRD2, TYMP, U2AF1, U2AF2, UACA, UAP1, UBA1, UBA2, UBA3, UBA6, UBA7, UBAP2L, UBE2D3, UBE2H, UBE2I, UBE2K, UBE2L3, UBE2M, UBE2N, UBE2Z, UBL5, UBR4, UBR5, UBTF, UBXN1, UCHL1, UCHL3, UFC1, UFD1, UFL1, UFM1, UGDH, UGGT1, UGP2, UPF1, UQCRC1, UQCRC2, UROD, USO1, USP10, USP14, USP39, USP47, USP48, USP5, USP7, USP9X, UTRN, VAMP3, VAMP5, VAMP7, VAPA, VAPB, VARS1, VASP, VAT1, VBP1, VCAN, VCL, VCP, VDAC1, VDAC2, VDAC3, VIM, VPS26A, VPS26B, VPS33B, VPS35, VPS4A, VWA5A, WARS1, WASF2, WASHC5, WBP11, WDR1, WDR44, XPNPEP1, XPO1, XRCC1, XRCC5, XRCC6, XRN2, YAP1, YARS1, YBX1, YJEFN3, YKT6, YLPM1, YTHDF3, YWHAE, YWHAG, YWHAH, YWHAQ, YWHAZ, ZC3H11A, ZC3H4, ZC3H7A, ZC3HAV1, ZC3HC1, ZFR, ZHX2, ZMPSTE24, ZNF207, ZNF638, ZPR1, ZRANB2, ZYX
